Paper: PMC13744228
Source: Rummagene, which extracts columns of genes from supplementary tables. Genes are given as human symbols even where the study used another organism, and not in the table's order.

Column: JOCN-35-5694-s001.docx-0-Familial_Pathogenic_Variant
Genes (5): BRCA1, BRCA2, MSH2, MSH6, PMS2
